Paper: PMC6318766
Gene lists read by software from the paper's tables and supplementary files (Rummagene). Names were converted to human gene symbols, whatever the organism studied; row order is not kept.

Column: MCS003418Lia.nxml--Patient
Caption: in Patients 1, 2, and 4 with FPKMs of 155.5, 398.2, and 442.9, respectively. **Table 2**  Selected aberrations and associated drug matches1PIP4K2AT2ERBB3GLI1GLS2TP53IGF1R3CHEK24PBRM1
Genes (9): TBXT, PBRM1, TP53, CHEK2, GLS2, IGF1R, GLI1, ERBB3, PIP4K2A
